Paper: PMC8162247
Gene lists read by software from the paper's tables and supplementary files (Rummagene). Names were converted to human gene symbols, whatever the organism studied; row order is not kept.

Column: peerj-09-11429-s003.docx-0-Gene_id; peerj-09-11429-s003.docx-0-Gene_name
Caption: in Table S2, moreover, the top 20 upregulated and downregulated mRNAs are shown in **Table S3**  The top 20 upregulated and downregulated DEmRNAs  Click here for additional data file
Genes (40): CERS6, TSPYL6, ZNF219, KIF2A, TBX15, ITCH, TDO2, CA2, STC2, IL18R1, CROT, IL1RAP, ETS1, AURKC, ATP6V0E2, DEUP1, CD24, SYK, ALOX5, ABCB1, NT5C2, PAAF1, VCX3A, TMEM243, HBP1, PYCARD, MLLT3, VSIR, PARD3, RCN1, ZNF569, SNCA, PPFIBP1, DMD, PCDH10, PELP1, SLCO4C1, IQGAP2, MITF, DCAF4L2

Column: peerj-09-11429-s006.xlsx-Sheet1-Task_1
Caption: qRT-PCR was used to validate the expression of lncRNAs and mRNAs in the drug-resistant K562/ADR cell line.Raw data on the expression of lncRNAs and mRNAs in the drug-resistant K562/ADR cell line; these data were applied in data analysis and preparation of Figs. 3 and S1  Click here for additional data file
Genes (10): MARCKS, GLRX5, MS4A4A, CROT, DICER1, TSPAN5, ABCB1, DMTF1, GAPDH, GNG12
